Gene lists read by software from the paper's tables and supplementary files (Rummagene). Names were converted to human gene symbols, whatever the organism studied; row order is not kept.

Genes (17): AHSG, ARID3B, ATP5F1A, CFD, COBL, DAPK3, ERN1, FGB, FGG, LUM, MISO1, NAV3, NXPE3, RLN2, SERPINA1, SERPINA4, TPI1
Column: 12888_2020_Article_2874.nxml--Unnamed_1
Caption: Shown in Table **4**  Upstream regulators with a predicted state of activation or inhibition. Based on the dataset, IPA generated a list of upstream regulators and determined their predicted activation state, activation z-score, and p-value of overlap with the datasetIL6phenacetincarboplatinPRDM1thioacetamideSTAT3OSMPPARGC1A

Genes (5): IL6, OSM, PPARGC1A, PRDM1, STAT3
Column: 12888_2020_Article_2874.nxml--Upstream

Paper: PMC7528485
